Paper: PMC10668924
Gene lists read by software from the paper's tables and supplementary files (Rummagene). Names were converted to human gene symbols, whatever the organism studied; row order is not kept.

Column: eujmi-13-063-s002.xlsx-res_MCF_sig_0_1_0_585-Gene_ID; eujmi-13-063-s002.xlsx-res_MCF_sig_0_1_0_585-Symbol
Genes (92): PBK SCD THBS1 ASPM CYRIA MGP KLK7 KRT81 NRCAM FN1 IL22RA2 ANLN CCL20 MMP13 FADS1 CXCL2 ACAT2 SCEL MKI67 TNFAIP6 LXN ERG28 FDFT1 SPTSSB IFIT1 CCNA2 MVD CCNB1 TNFRSF11B KIF14 TGFB2 STC1 FDPS APCDD1 VIPR1 DLGAP5 SQLE SPRR1B DHCR7 ABCA1 FADS2 LDLR HMMR FABP4 TCN1 IFI6 ABCG1 CCL28 MME CENPF KRT10 MSMO1 PROM2 DSG1 GADD45A KRT4 AKR1C1 KRT13 SERPINB2 PLK2 MMAB TOP2A PNPLA3 DSG4 RSAD2 AKR1B1 KLK10 AZGP1 CXCL10 FOXQ1 HMGCS1 IQGAP3 LIPG NPNT INHBA ALPP CXCL8 KNL1 GLYATL2 PADI2 INSIG1 GRHL3 EBP SYT12 CXCL3 IDI1 SEMA6A MYLIP CRABP2 PGLYRP3 SERPINB7 KRT1

Column: eujmi-13-063-s001.xls-SupplementalTableS1A-Gene_ID
Genes (133): EPHA7 POU2F2 ISG15 PI3 OAS2 TMEM132A PLA2G4A GBP4 PTGES MX1 TLR3 CYP24A1 VSTM2L IL1A RNF144B GLIS3 DRC10 RSPO3 IGFN1 PTX3 IFIH1 CXCL10 IFI44L AGT KYNU OAS3 CALHM5 CCL20 CEBPD TNFAIP3 EHF PMAIP1 RTP4 ACSL4 IL6 MT2A EBI3 LPAR1 LAMC2 SCN3A SERPINE2 ERO1B LIMS2 SQOR B3GALT5 IRAK3 IFIT2 CROCC SAMD9 PIK3AP1 DIO2 IL7R CH25H IL11 C1S CP C3 CA12 TNIP1 PLEKHS1 CSF2 SERPINE1 MT1X ATF3 CXXC4 COL7A1 G0S2 TNFSF10 CXCL1 BDKRB2 DHRS9 DDX60 SORL1 IFIT3 CAPN8 ST8SIA4 GJA1 IL1B FZD4 NAMPT PTGER4 HERC6 CD38 PTGS2 RIGI EPSTI1 SLC43A2 DNER LGALSL MT1E IFI44 RRAD CLDN1 IFIT1 SERPINB2 PID1 GCH1 ASS1 CXCL11 ZC3H12A HILPDA LGR5 FBLN1 SLPI CSPG4 UNC13A UCN2 VIPR1 POU3F2 LRP2 GBP5 CFAP54 COXFA4L3 OASL TMEM45A PARP14 SAA1 XAF1 WNT9A GPR153 VSIG1 SEMA3D COL8A1 CX3CL1 CXCL2 SLC39A8 AKR1B10 HERC5 CTSS CXCL3 NFKBIZ CXCL8 NFKBIA

Column: eujmi-13-063-s001.xls-SupplementalTableS1A-Symbol
Genes (135): IFIT2 TMEM45A MT2A C3 KYNU POU2F2 EPSTI1 PTGS2 CXXC4 UNC13A PMAIP1 DRC10 IL11 WNT9A IFI44 ATF3 CXCL1 CSPG4 VSIG1 CXCL11 SERPINB2 COL8A1 IFIH1 RSPO3 LAMC2 NFKBIA GBP5 GJA1 SERPINE1 DIO2 TMEM132A SERPINE2 LPAR1 UCN2 CXCL2 FZD4 SLC39A8 IFI44L HERC6 EBI3 MX1 B3GALT5 DHRS9 MT1E IL7R SQOR ZC3H12A AKR1B10 G0S2 CTSS SCN3A CEBPD COXFA4L3 HILPDA EHF CXCL10 NAMPT PTGER4 IL1B MT1X PID1 SAA1 GBP4 SLC43A2 CXCL3 TNFAIP3 CXCL8 CP GLIS3 ASS1 CSF2 EPHA7 VIPR1 NOX5 SAMD9 OASL LGALSL BDKRB2 CLDN1 PLA2G4A IFIT1 ACSL4 CA12 TNFSF10 PTX3 CX3CL1 CD38 PTGES CROCC TLR3 AGT FBLN1 LGR5 SEMA3D CALHM5 CH25H DNER DDX60 SLPI IFIT3 CYP24A1 GPR153 HERC5 IL6 OAS2 SORL1 RRAD PIK3AP1 TNIP1 RNF144B C1S RTP4 PI3 IL1A CCL20 PARP14 LIMS2 NFKBIZ IRAK3 IGFN1 ISG15 PLEKHS1 CAPN8 COL7A1 CFAP54 POU3F2 LRP2 XAF1 VSTM2L ERO1B ST8SIA4 RIGI OAS3 SOD2 GCH1
